Gene lists read by software from the paper's tables and supplementary files (Rummagene). Names were converted to human gene symbols, whatever the organism studied; row order is not kept.

Genes (7): MTNR1B, IGF2BP2, CDKAL1, IRS1, GCK, KCNQ1, TCF7L2
Column: ijms-26-02320.nxml-Table_2-Gene

Paper: PMC11900321
